Source: Rummagene, which extracts columns of genes from supplementary tables. Genes are given as human symbols even where the study used another organism, and not in the table's order.

Genes (5): MRAS, CCDC92, HNF1A, TCF7L2, ZC3HC1
Column: v1.xml-Table_1-Nearest_genes

Paper: PMC7250006
